Paper: PMC11599706
Gene lists read by software from the paper's tables and supplementary files (Rummagene). Names were converted to human gene symbols, whatever the organism studied; row order is not kept.

Column: 41598_2024_Article_80461.nxml-Table_2-No; 41598_2024_Article_80461.nxml-Table_3-Functions; 41598_2024_Article_80461.nxml-Table_4-Function
Genes (10): F9 F12 F5 F8 F2 F11 F10 F3 F7 ATP5PF
